Source: Rummagene, which extracts columns of genes from supplementary tables. Genes are given as human symbols even where the study used another organism, and not in the table's order.

Genes (5): CAT GAPDH ICAM1 SELE SOD1
Column: 1472-6882-11-31.nxml--Target_mRNA
Caption: was extracted using TRI Reagent (Molecular Research Center, Cincinnati, USA) as previous research protocol [2**1**]  List of primers for qPCR analysisGAPDHNF-κBVCAM-1ICAM-1E-selectinNox4SOD1CATGPx

Paper: PMC3090383
